Paper: PMC7723448
Source: Rummagene, which extracts columns of genes from supplementary tables. Genes are given as human symbols even where the study used another organism, and not in the table's order.

Column: fphar-11-566490.nxml--Group_identity
Caption: six animals each. The details of randomization, dosage, and associated descriptions are depicted in **Table 1**  Group identification, dosage, and associated description used in in vivo studyG1G2G3G4G5G6
Genes (5): BAG6 C6orf47 CLIC1 GPANK1 PRB3
